Gene lists read by software from the paper's tables and supplementary files (Rummagene). Names were converted to human gene symbols, whatever the organism studied; row order is not kept.

Genes (10): CADM2 CASP3 CEBPZ FAM124A FUT9 PRKD3 PTEN RBAK RETREG1 VAV3
Column: 1471-2350-15-73-S5.xls-Sheet1-Gene
Caption: rs7071836 an independent Singapore Chinese replication cohort consisting of 676 atopic AR cases and **5**  Additional file 5: Table S2.CD39 epistatic interactions tested in the replication cohort  Click here for file

Genes (22): ASTN2 CADM2 CASP3 CEBPZ CHRM3 CLVS2 CSMD1 ESRRG FAM124A FUT9 KDM4C MACROD2 MPPED2 MTF2 PRKD3 PTEN QPCT RBAK RETREG1 RIMBP2 SPRY2 VAV3
Column: 1471-2350-15-73-S4.xls-Sheet1-Gene
Caption: rs7071836 cluster in determining AR risk we assessed a Singapore Chinese cohort that comprised **4**  Additional file 4: Table S1.CD39 epistatic interactions identified in the discovery cohort (P < 0.0001)  Click here for file

Paper: PMC4094447
